Paper: PMC12141688
Source: Rummagene, which extracts columns of genes from supplementary tables. Genes are given as human symbols even where the study used another organism, and not in the table's order.

Column: 42003_2025_8251_MOESM2_ESM.xlsx-Sheet1-Reduced_Gene_List
Genes (75): ABCC6 ACAD10 ACE2 ACVRL1 AFG2A AMOT ANKDD1B ANKRD40CL ANKRD50 AQP7 BTNL8 C3orf85 CEACAM5 CEACAM7 COL11A2 CTSS CYP2B6 CYP4F2 ENGASE EPB41L2 FABP1 FAM229B FCGRT FECH FOXO3B GLYCTK GPR15LG GPX8 HDHD3 HMGCS2 HSD3B1 IFTAP IHH LRRC31 MAP4K4 MEP1A MLEC MTMR11 MYO1A MYO5A NENF NKX3-1 NOSTRIN NOX1 NR1I2 P3H1 PAQR8 PHOSPHO2 PIAS2 PKD2 PPP1R14D PPP4R1 PTPRD PTPRO RNASE6 RRAS2 RXFP4 SLC11A2 SLC17A4 SLC27A2 SLC5A9 SMCHD1 SNX24 SPIRE2 TBC1D1 TBX1 TG TRERF1 TYMS USP14 USP46 VSIG10 YES1 ZBTB47 ZNF724
